Source: Rummagene, which extracts columns of genes from supplementary tables. Genes are given as human symbols even where the study used another organism, and not in the table's order.

Genes (340): ZHX1, HNRNPC, HNRNPF, ITSN2, SELENOS, HCK, SH3KBP1, SRP54, SREBF1, PLS3, NCK2, BARD1, ATOX1, FKBP4, NAGK, SNRPD2, RUNX1T1, INCENP, DIABLO, LMNA, GOLGA4, ZAP70, NXF1, ACTN4, HBE1, MYCBP, YWHAE, ABL1, VCL, DNAJB9, CD247, BCR, EIF3K, RB1, NCBP1, FOS, PLCG1, PRNP, PTK2, ACTN2, CRKL, GC, ARID4A, WARS1, ALB, CSTF2, TRADD, UTRN, HK2, STIP1, IKBKB, SOS1, OCRL, TRAF3, SNX9, EPHB2, BTK, MORF4L1, BAIAP2, SRC, EIF2S1, TRIM24, PALS1, TERF2, GRB2, HNRNPK, STAM2, FXR1, EPRS1, FKBP5, SLC4A1, TOP1, NUCLEOLIN, HHEX, HMGCR, U2AF2, TPT1, LYN, SHC1, ARHGEF1, VPS4A, SORBS3, MIA, ITK, KHSRP, UFD1, CD81, FNBP1, KAT5, PTK6, PRL, VASP, LCK, NCK1, SUPT5H, ROCK1, RGS5, HIP1, RERE, NCOR1, YWHAB, MZF1, PTPRN, EIF4G1, SETDB1, HOXB1, MSN, SNRPD3, SND1, RAB11FIP3, CRK, SPTA1, RAVER2, PCBP1, CEP55, NUP133, RBM11, SOD2, PIK3R1, SNRPD1, RGS19, RBM8A, CCNH, CSF2, SH3YL1, PUF60, IL2, RALY, AHSA1, OBSCN, FGA, YWHAQ, OCLN, BIN1, VPS4B, SYK, CTSE, YWHAH, SFN, PAX6, APOE, RAB11FIP2, CTNNA1, EEF1G, SH2B2, EP300, HSPA1B, APOA1, GGA3, ABI2, PSME1, PSMD4, FYN, GBP1, IFNG, H2AZ1, PLEC, ARHGEF7, NPHP1, FGG, CTNNBIP1, DMPK, PPM1A, PITX2, CTTN, THOP1, SNRPB, PPP5C, NOVA1, DLX5, ARHGAP4, KAT2B, MAD1L1, EXOSC3, ZEB2, TERF1, TAF1, SREBF2, ARHGEF6, NDC80, ATP7A, GRK6, E2F4, ATF4, SORBS1, DAAM1, C1QBP, F10, CKMT2, DLC1, CTSD, EXOSC10, MSH6, RGS3, MATK, CYTH2, DNAJB1, WRN, CRISP2, FGB, SGTA, KDM1A, PCBP2, PLN, HEY1, BCAR1, AHSP, GGA1, PABPN1, TP53BP2, REN, SACS, APC, U2AF1, SRSF7, ZEB1, YWHAG, CDC5L, KLC2, ITGA2B, SNRPA, FMR1, MXD1, GTF2F2, YWHAZ, CEBPB, APOC2, RBM14, EEA1, GEMIN7, EIF2AK2, C8A, NUCB1, SMN2, ARHGAP1, PARP1, SMARCA4, DEK, SH3GL2, PLAUR, NME3, SYTL2, BRCA1, CYLD, CACYBP, IKBKG, KPNB1, ADAR, ERBB2, RABGEF1, S100A13, CNTF, E2F1, CBL, CAB39, TCERG1, SET, BAK1, SRPRA, SNAP25, S100A6, APPL1, SPTB, RASA1, POU2F1, EDC3, GINS2, C5, CREBBP, HEXIM1, SCMH1, FUBP1, SYNJ2, MYC, C3, PABPC1, MAML1, STARD13, FXYD1, APP, VPS35, RGS2, DNAJC1, CD2AP, TBP, RABEP1, TOM1, SAE1, RILP, UHRF1, GTF2A2, FYB1, MAST3, VIM, IL4, CAPN2, NCF4, OSM, HNF1A, SETD2, MAP3K10, TADA2A, FCHSD2, RBSN, DNMBP, CIB1, SNAP23, DMD, XRCC4, XRCC5, JUN, SH3GL3, STAT1, TAF11, FDFT1, POLI, VAV2, KAT2A, PSTPIP1, NUP107, ITGB3, DCTN1, NCF2, SNCA, TAF4, CAPN1, PSAP, ATP7B, AXIN1, APOA2, PEX5, SSB, TARBP2, ARFIP2, RGS18, PKN1, RACGAP1, HDAC4, BACE1, TNNI3
Column: 1743-422X-7-82-S2.TXT--HIV-sim_Human_GeneSymbol
Caption: of the previously described Literature Filters. The resulting predicted HIV-human interaction network consists of **2**  Additional file 2Interaction Predictions. Interaction predictions, before the CC Filter. Column descriptions: HIV PDB code- PDB code of an HIV-1 protein in Dali, HIV node name- protein name used to represent the HIV protein in the interaction network, HIV-sim Human PDB code- PDB code of a human protein similar to the HIV protein, HIV-sim Human Gene Symbol- the Entrez Gene Symbol of the human protein that is similar to the HIV protein, HIV-sim Human GeneID- the Entrez GeneID of the human protein that is similar to the HIV protein, HIV-sim Human Uniprot- the Uniprot accession of the human protein that is similar to the HIV protein, Human node Gene Symbol- the Entrez Gene Symbol of a human protein predicted to interact with the HIV protein. The Gene Symbol was used to represent the human protein in the interaction network, Human interactor GeneID- the Entrez GeneID of a human protein predicted to interact with the HIV protein, Human interactor Uniprot - the Uniprot accession of a human protein predicted to interact with the HIV protein, Source Datasets- paper(s) with support for a role of the human protein in HIV infection, True Positive?- whether or not the predicted interaction is already represented in PIG or NIAID, Type-whether the prediction was made because the human protein is known to interact with an HIV-similar protein or because the human protein is HIV-similar itself and known to be incorporated into the HIV virion, NIAID- HIV proteins listed in NIAID as interacting with the human protein, PIG- HIV proteins listed in PIG as interacting with the human protein. This file is provided in tab-separated text format and may be viewed in a text editor or Excel  Click here for file

Genes (418): BAG6, HSPA8, PNRC1, TCF4, HLA-A, CYFIP1, TPT1, JAK1, CDC16, ATG12, JUP, KAT6A, AKT1, ACTR3, SUB1, SPEN, PPIA, NCOA3, KIAA0408, TCF12, CYCS, F11R, ANXA11, ARHGAP1, NUP133, STIP1, GRK2, SERPINB6, SNW1, WWTR1, MRPL44, SAP30BP, TRIM29, DLST, RAB5C, HSPA5, KHDRBS1, HSP90B1, SOD2, AKAP13, MSN, RNF10, ACTN4, VPS4A, TNFAIP3, TNK1, KHDRBS3, CD9, UPF3B, CD4, TTN, PARVB, PTPRC, PLK1, HIP1R, ITGB2, BCR, ADD2, HOXB3, H3-3A, PGAM1, RDX, TUBA4A, CD53, ITGAV, TSG101, PURA, CLTA, ITGA5, GPLD1, RAC1, TUBA8, PDIA3, ITGB3, EPAS1, VIM, CD55, H2AC20, PRKCH, TOP3B, PSMD10, ANXA6, CAPZA1, VWF, DUSP11, NUP98, STXBP2, RPGR, EGF, SNRPA1, NUP62, TLK2, ICAM1, EIF2B3, PTPRJ, ERMAP, CORO1A, CD46, NUMBL, CD82, RANBP2, ITGAX, HNRNPH1, HGS, NUP50, DDO, FOXO3, ANXA1, TFDP2, FN1, GAPDH, RAB5A, FXR1, PTPRS, H2AZ1, IGSF8, UBQLN4, DAZAP2, LSM8, GAPVD1, STXBP1, LPL, TPPP, LCK, NUP85, MMP14, TUBA1B, IL1A, ZBTB2, APOE, KIF3A, PRDM2, PSMA1, RAC3, YWHAZ, SDC2, NCOA6, STAU1, PDE3B, EIF2B4, CD36, PKN2, THBS1, MED6, NCOR2, LIN7C, XIAP, SPTBN1, HSPD1, HNRNPF, TCF20, ARID1A, KDM5B, RAN, RAB11A, PIN1, VCP, CCT2, CD44, PSME2, CBLC, SSB, CD2, CHAF1A, VPS35, PATJ, HTRA1, SLC27A6, NUP107, WBP4, CDK16, ITGA3, YBX1, BLK, NUP153, BCLAF1, LIMK2, VDR, CTDP1, RAB8B, TERF2, HBA2, ETS2, RAPGEF1, HMGB1, SETD2, DSP, NF2, EZR, EP300, HSP90AA1, IDH1, STAT1, NAGK, POU1F1, ERH, ANXA2, ATP1A1, MED28, TOM1, UBE2L3, CTBP1, GABARAP, XPO1, F2, RIF1, ERCC3, IKBKG, DVL1, VPS29, EPS8, PRKAA1, OSBPL3, RHOA, ATP5F1B, ARHGAP32, SRRT, KLF2, SUMO1, PFN1, RPS6KA3, DTNA, AGAP2, KXD1, LARS1, PKD1, CFL1, PTGFRN, PSMA3, GSN, THY1, RELA, BCAP31, NFKB1, GNAI2, KAT2A, ITGAM, S100A11, POLR3F, CD48, C3, PSMC5, SLC4A1, EEF1A1, CAV2, NCKAP1, PROX1, LRIF1, HSPA9, PTBP1, FERMT3, PTH1R, NMT1, FBLN1, CHMP2A, SPG7, CLTC, EIF2AK1, SRSF2, RAC2, DKC1, CD81, ERI3, ZNF148, MECOM, AHNAK, PAIP1, GTF2H1, FOXG1, ENC1, SPN, NRXN1, CA2, ALB, DHX15, NEDD4, TLE5, KPNB1, YWHAB, HSP90AB1, SLC4A7, PLEC, SNRPD3, ACTA2, H1-0, SNRPA, POLR2K, CRTC3, MED31, POLR1H, BRCA1, WNK1, DCP2, S100A8, DNM2, CD59, RAP1A, ANXA5, CALCOCO1, CHRNA7, EXOSC10, BRD1, MAP3K7, SH3BGR, LCP2, CCNT1, MAPK1, SF3B1, H3-4, TAB2, TNFRSF4, CLTB, TNPO3, STAT2, ATP6AP2, EPB41, ACTG1, RAB6A, LAPTM5, FHL3, PIP5K1C, PSME1, POLR2C, EXOSC3, ACTA1, PTEN, EDNRA, PTGES3, SF3B2, MAP3K14, RAB7A, LSM3, KARS1, ZYX, FLNA, ZC3H7B, GTF2A1, PSEN2, PHF12, UBR5, CDC42, H2AX, PRDX1, VPS4B, CRTC2, NRAS, TCF7L2, PPIB, EGFR, CXCR4, CCAR1, PTPN6, SRSF7, FGD6, IL6ST, NECAB3, SUMO2, RUSC2, GINS4, RB1CC1, FNTA, HTATSF1, SHCBP1, CAPN3, S100A1, KCNK9, RNPS1, SF3A1, ARF1, VAMP8, ATOX1, CLNS1A, PRDX6, MPHOSPH6, SPTAN1, FKBP1A, IQGAP1, EEF2, AP1G2, VCL, EXOSC5, H1-2, RAD23A, RHOG, CAD, S100A6, RRAS2, ITSN2, SDC1, CYBB, H2AC4, RBM7, ITGB1, PPP1R8, ATXN2, NPHP3, HNRNPU, NUP214, H3-3B, PDCD6IP, EIF3H, BICD2, MYL6, MRE11, SDCBP, PIK3CG, CHST1, TPI1, NCSTN, TFE3, NXF1, HSPA1B, POLR2A, HDAC1, PCBP1, PLTP, S100A10, TLN1
Column: 1743-422X-7-82-S2.TXT--Human_node_GeneSymbol

Genes (185): CTNNA1, PSME1, IKBKG, SYK, MAD1L1, PAX6, DCTN1, DMPK, NUP107, MSN, GGA3, SRC, BCAR1, ALB, CRK, SOS1, ITGA2B, FYN, SORBS1, DEK, EXOSC10, ABL1, RILP, NXF1, SYTL2, PKN1, OCRL, DMD, GGA1, BAIAP2, MAML1, CTSD, VPS4B, SNCA, STAM2, GOLGA4, PTPRN, CIB1, EP300, H2AZ1, DLC1, NCK2, OSM, BIN1, VPS35, RASA1, RABGEF1, STAT1, YWHAG, NCK1, SET, YWHAB, SNX9, GRB2, CACYBP, U2AF2, RGS3, PRNP, EEF1G, LYN, BRCA1, VAV2, PLCG1, ARHGEF7, SH3KBP1, BARD1, TAF4, MXD1, SH2B2, TRIM24, HIP1, TPT1, APPL1, FOS, NUP133, FGA, S100A6, NCF4, YWHAZ, PARP1, U2AF1, SMARCA4, ARHGEF6, HCK, FNBP1, TAF1, LCK, VASP, ACTN2, ZAP70, ROCK1, SH3GL2, SNRPD2, PSAP, ITK, TOP1, RGS2, PALS1, SACS, ARHGAP4, ITGB3, NCBP1, SYNJ2, SREBF1, CEBPB, JUN, RACGAP1, GC, APC, PTK6, FDFT1, APP, DNAJB9, DAAM1, KAT2B, ERBB2, SETDB1, GTF2A2, ADAR, SFN, SPTA1, RALY, CBL, SHC1, PSTPIP1, FGG, IKBKB, CREBBP, RABEP1, SLC4A1, ARHGEF1, TRAF3, SRSF7, C3, SPTB, TARBP2, LMNA, SH3GL3, GBP1, TERF1, EEA1, DNAJB1, RUNX1T1, KAT5, RAB11FIP2, SOD2, CD247, ABI2, CEP55, RBSN, HMGCR, RAB11FIP3, ARHGAP1, OBSCN, PLAUR, MAP3K10, DIABLO, HDAC4, CTTN, ARFIP2, CD2AP, APOE, CNTF, C1QBP, EIF2AK2, BCR, KPNB1, UTRN, CAPN1, PTK2, VIM, YWHAH, VPS4A, PPM1A, CAPN2, PLEC, NCF2, SREBF2, ACTN4, YWHAQ, SGTA, PIK3R1, HNF1A, VCL, CYTH2
Column: 1743-422X-7-82-S4.TXT--HIV-sim_Human_GeneSymbol
Caption: GO cellular component (CC) annotation. The refined set of predictions is shown in Figure **4**  Additional file 4Interaction Predictions after CC Filter. Interaction predictions after the CC Filter. Column headers are as in Additional file 2, with the addition of the last column, CC in common- list of GO cellular component terms annotated to both the HIV and human proteins. This file is provided in tab-separated text format and may be viewed in a text editor or Excel  Click here for file

Genes (138): RAN, EGFR, RELA, XIAP, VDR, EGF, BRCA1, AP1G2, VPS29, PTGES3, AKT1, LCK, PDCD6IP, NCOR2, DNM2, DTNA, IQGAP1, EPB41, ITGB2, KAT2A, SPTBN1, ITGAX, NRAS, CD46, F2, DSP, GRK2, RRAS2, HSP90AB1, MSN, HLA-A, H2AZ1, TTN, ITGAM, NUP133, TSG101, ITGAV, GABARAP, IL6ST, PDE3B, NUP98, HSPA1B, PKD1, S100A6, GSN, PFN1, RANBP2, PATJ, F11R, GTF2A1, YWHAZ, NUP214, NUP107, VCL, NF2, RAB7A, BCR, PTPRJ, YWHAB, RAC2, VPS4A, CD44, VPS35, PTPRS, VIM, TOM1, POLR2A, NCOA3, CD4, NUMBL, RAP1A, RAC1, CYCS, SPTAN1, SUB1, TRIM29, PSME1, PLEC, UBR5, FNTA, BAG6, C3, CTBP1, PTH1R, PLK1, RAB11A, ARF1, TNFAIP3, ACTN4, SUMO2, IKBKG, ANXA1, CA2, HMGB1, MMP14, XPO1, ACTG1, ARHGAP1, NFKB1, RAC3, ANXA2, STAT1, CD55, NXF1, STIP1, TAB2, KPNB1, SNRPA1, PTPN6, HNRNPF, SPG7, RHOA, AGAP2, SLC4A1, CD81, APOE, HIP1R, RAB6A, THBS1, NRXN1, SOD2, TUBA1B, UBE2L3, CDC42, SUMO1, RAB5A, ANXA5, ITGB3, EP300, TPT1, GTF2H1, TNFRSF4, CD2, LCP2, NUP153, FERMT3, CXCR4, NUP50
Column: 1743-422X-7-82-S4.TXT--Human_node_GeneSymbol

Genes (603): SPTA1, IKBKG, SASH1, PANK1, HNRNPF, IDE, GINS4, ATAD2B, CLIP4, RCOR1, LCK, KAT2A, BTK, RGS3, EEA1, RACGAP1, SMN2, NOVA2, MSH2, NME3, RGS2, CACYBP, FTH1, BAZ2B, HDAC4, MAP3K10, MXD1, DNAJB1, SLC4A1, BAG4, MZF1, DRAP1, TRIP10, TCN2, ZHX2, CTTN, GINS2, ACE, PSMD4, SLA, PLS3, SND1, SNAP25, CRK, PIK3R1, GEMIN7, POLK, ARHGEF7, NUP133, HIP1, SETDB1, IL2, PRL, RBSN, TGIF2LX, AMD1, ITGA2B, UBE2J2, TERF1, SYAP1, HSCB, GCK, ZFHX3, S100A6, SCMH1, CENPB, BAG1, YWHAB, MAST3, TFDP1, APP, RGS17, ADAR, MARF1, BRDT, ARID4A, REN, CREBBP, STAC, UFD1, KCNQ1, FDPS, FMR1, DNAJB9, BAG5, CIB1, TDRKH, IL12A, RABGEF1, PLCG1, HEXIM1, GUSB, ISG20, NCOR1, ATP7B, RILP, PLEC, ACTN2, IL5, EIF4E2, CSF3, PATJ, BCR, CAB39, ARHGAP1, SNN, NCBP1, PHF19, PKNOX1, YWHAH, HNRNPR, VPS35, IL22, ADCYAP1, GALK1, SYNJ2, KLC2, H2AZ1, GTF2A2, GIP, PTPRN, SREBF1, E2F4, BRPF1, RPL9, VPS4A, SNCA, TEAD1, PSAP, CYLD, TBC1D22B, RUNX1T1, BCAR1, SNX9, STAT1, DNAJC1, CYTH2, GC, ALDH1L1, LARP4, ZHX3, ACE2, MGMT, CKMT2, SNRPD2, SFTPD, SMARCA4, DGCR8, RABEP1, PAX5, STARD13, SPART, PDE5A, AQP5, SOD2, ABI2, BAIAP2, NEB, POLI, NCK2, EIF1, SH3KBP1, STX6, LBR, AFAP1L2, RGS1, ETFB, SORBS3, APOA1, LTC4S, OCLN, SCML2, ALOX5AP, CEBPB, DLX5, LRRK2, SHC1, GBP1, EDC3, APOC3, PDK3, CNTF, BAK1, GSTM2, SPIN1, OLA1, POU2F2, GTF2F2, ERVFRD-1, TCERG1, RTF1, PGC, FKBP5, MSN, U2AF1, BARD1, STIP1, PHF1, FIS1, PKN1, FNBP1, NHEJ1, SH2B2, MYSM1, DAAM1, TADA2A, CLIP2, APOC1, TAF13, PRPF3, ARFIP2, UTRN, SNX22, HMBOX1, TAF11, TNNT2, TRIM24, SRP54, AXIN1, CAPN9, HNRNPA1, TRAF3, STAP2, DEK, GINS1, TRNAU1AP, APPL1, IL3, TAF1, HBE1, TBP, DIABLO, PITX2, HK1, GSTA1, RIMBP2, ARHGEF16, PEPD, EEF1B2, L3MBTL1, TRADD, HNRNPC, ARHGAP4, THTPA, ACTN4, YWHAG, PSME1, RAB11FIP2, EIF5, SREBF2, ACY1, CSTF2, MAPRE1, ZHX1, LYN, VAV2, TPT1, RALY, PTK2, LHX9, VASP, RBM8A, GGA3, PCK1, IL10, TNNI3, RAB11FIP3, BIN1, FLT3LG, UHRF1, ZAP70, TAF12, S100A13, PLN, IL15, BRCA1, PRPF8, C3, CLIP3, RNF17, PDE1B, POU2F1, KIN, KIF13B, ALB, KDM4A, STK4, HAT1, CTNNA1, LCOR, PCBP2, HOXB1, BRD2, DNAJC30, XPNPEP1, EIF2S1, HDX, GOLGA4, FXR1, MIA, USP8, HNRNPK, OSTF1, DMD, SNRPA, MAX, EXOSC10, PARP3, HEY1, PDE9A, CTNNBIP1, POLB, TP53BP2, OCRL, C5, BARX1, KAT5, HSPA1B, HNF1A, ACP3, SH3PXD2A, CAND1, RAMP1, DCTN1, ERBB2, OGG1, ARHGEF1, UBASH3B, PPP5C, ARHGEF6, PAX6, PIK3C2A, CAPN1, NT5C2, ATF4, RBM41, FARS2, SACS, FUBP1, SELENOS, MYCBP, CTSE, SETD2, KAT2B, TBCA, CDC5L, KHDC4, INCENP, MORF4L1, WARS1, MAML1, RGS10, BAX, EPO, HK2, NDC80, CD247, PRPF31, EEF1G, PPM1A, PLAUR, STARD3, RWDD2A, SF1, RIMBP3, HOMEZ, HNRNPM, NXF1, PRNP, CD2AP, RBM19, SGTA, VIM, C1QBP, SMG7, ZEB1, BIRC6, RB1, HMGCR, GYPE, KAT8, NDUFAB1, VCL, ABL1, OGT, XRCC5, KHSRP, EPS8L3, CCS, GNE, BNIP3, ITGB3, RAVER2, TERF2, KDM1A, SH3GL3, RGS19, RBM12, BACE2, IFNA2, SPC24, WRN, FGG, SYNCRIP, NUP107, GCC2, DNAJC12, C4B, CCNH, RASA1, TAF4, ARHGAP26, HHEX, PANK3, SORBS1, STX12, SNAP23, ARHGAP11A, NPHP1, APOC2, RGS18, EIF2AK2, CTSV, DLAT, ERI1, GRK6, CUL7, MAD1L1, NCF2, CKMT1B, RPS3, YWHAQ, CAPN2, SYK, PUF60, SYTL2, GLRA1, PRKG1, PARP1, DNAJA3, MYO15B, EIF4G1, EPS8L2, SRGAP2, PDK4, NCF4, HNF1B, FUT8, SRSF7, OBSCN, EPRS1, SPTB, SOS1, PTK6, SNRPD1, LMNA, ARHGEF9, SRRM1, U2AF2, GNLY, NOSTRIN, ACADM, PUS10, ATP7A, NME2, L3MBTL3, E2F1, APOA2, FYN, NME4, SNRPB, ALOX12, ETF1, MATK, MYC, FKBP4, ACAD8, TAF5, GSTO1, NUCLEOLIN, AHSA1, ITSN2, EPHB2, PSTPIP1, SET, DLC1, KPNB1, HAUS7, YWHAZ, GSC, CRISP2, OSM, RERE, PBX1, TUT1, SRPRA, RGS5, EP300, NOVA1, MYH7, FGA, CEP350, PABPN1, SSB, BRD3, RGS8, SNRPD3, GH1, AHSP, F10, SYNJ1, HOXB13, CDCA8, EPHA1, LRPAP1, SRC, ZEB2, EIF3B, VTI1B, CIRBP, PCBP1, MIF, PGA5, C8A, HCK, GLTP, IFNG, YWHAE, CD81, STARD5, EIF4E, SATB2, BCL2A1, XRCC4, RPL10, SUPT5H, NUCB1, ITK, IVD, DNMBP, GTF2A1, JUN, IL4, NAGK, FCHSD2, ATF2, THOP1, FXYD1, GRB2, DMPK, ATOX1, CAMP, NCK1, PSIP1, IKBKB, APC, MEX3D, ZNF268, APOE, SAE1, VPS4B, FDFT1, CRKL, EIF3K, ESRP1, TIMM10, POLL, FOS, SFN, PALS1, PABPC1, RBM4B, SH3GL2, TOM1, ACHE, IL23A, MSH6, TOP1, RBM11, GGA1, TIAL1, FGB, BACE1, RNASEH1, PEX5, CEP55, SH3YL1, HARS1, HDLBP, CTSD, EXOSC3, TARBP2, STS, ROCK1, STAM2, DDT, CSF2, CBL, ASAP1, FYB1, PHPT1, ZZZ3, RBM14
Column: 1743-422X-7-82-S1.TXT--human_GeneSymbol
Caption: To construct a map of interactions between HIV-**1**  Additional file 1Dali Similarities. Structural Similarities between HIV-1 and human proteins from the Dali Database. Column descriptions: HIV PDB code- PDB code of an HIV-1 protein in Dali, HIV Molecule Name- description of the HIV protein taken from the PDB molecule name, HIV GeneID- the Entrez GeneID of the HIV protein if available, HIV Uniprot- Uniprot accession of the HIV protein, human PDB code- PDB code of a structurally similar human protein, human Molecule Name- description of the human protein taken from the PDB molecule name, human GeneSymbol- the Entrez Gene Symbol of the human protein, human GeneID- the Entrez GeneID of the human protein if available, human Uniprot- Uniprot accession of the human protein, Structural Similarity Score- the z-score for the similarity between the HIV and human protein. This file is provided in tab-separated text format and may be viewed in a text editor or Excel  Click here for file

Paper: PMC2877021
